Paper: PMC3897745
Gene lists read by software from the paper's tables and supplementary files (Rummagene). Names were converted to human gene symbols, whatever the organism studied; row order is not kept.

Column: pone.0086590.s008.docx-0-Gene; pone.0086590.pdf-0-Target; pone.0086590.pdf-1-Target; pone.0086590.s009.docx-0-Gene; pone.0086590.s017.docx-0-Target_gene; and 7 more
Caption: in Figure 4. The actual values of these gene expression changes are listed in **Tables S4**  The changes in expression of the target genes following OA chondrocyte monolayer culturing and stimulation with wildtype mouse GDF5. The chondrocytes from twelve OA patients were cultured with or without wildtype mouse GDF5 and gene expression was measured at 6, 12, 24 and 48 hours post stimulation. The actual values of any significant (P≤0.05, two-tailed Student’s t-test) fold changes in expression of the six target genes in response to the stimulation are shown in bold text. A value greater than 1 denotes an up regulation of gene expression and a value less than 1 denotes a down regulation of gene expression.(DOCX)  Click here for additional data file
Genes (6): MMP13 TIMP1 COL2A1 MMP1 SOX9 ACAN

Column: pone.0086590.s007.docx-0-Gene
Caption: and probes were used to analyse gene expression changes in a panel of genes (**Table S3**)  Primer and probe sequences for the TaqMan assays used for quantitative real time PCR. (DOCX)  Click here for additional data file
Genes (8): COL2A1 MMP13 GAPDH SOX9 TIMP1 ACAN MMP1 HPRT1
